Paper: PMC3287192 (part 2 of 2)
Source: Rummagene, which extracts columns of genes from supplementary tables. Genes are given as human symbols even where the study used another organism, and not in the table's order.

Column: supp_gkr868_nar-01809-d-2011-File010.xls-Set_B_fancj_rev1-Gene_Symbol
Caption: Supplementary Data
Genes (127): IFT54, LSP1, ADA, CDK11B, FOXK2, RNF141, TMEM131, CD72, LPP, HELQ, RNF19B, GRK3, NCF2, ARMC9, RAB40B, PDXDC1, CLSTN1, RRP12, ENY2, FRY, ABTB3, CCDC90B, STXBP5, ERBIN, FERMT1, SAXO6, MLIP, HIVEP1, THADA, TCF3, STYXL1, TRIP12, FAAH, IDE, NT5C1B, BRPF1, TAB2, TRNAU1AP, RGS20, THYN1, TMCO6, RAC2, PEX14, TMEM119, CCDC30, HCK, SQSTM1, ALDH1A3, PAM, TNFSF11, CAB39L, RASA2, ICMT, PLXNA2, TTLL11, TLCD3A, HMCES, MAPDA, RAC1, TMEM47, CAMTA1, NOCT, AGPAT2, MMGT1, SETDB2, SPI1, FKRP, MYH4, SMCO4, SIPA1L1, TAF4, WLS, NFS1, APOO, NFKBIA, CDKN3, LAMA5, STMN1, DDX6, YIPF6, FLI1, TTLL1, NEK6, DAPK1, FGGY, EGLN1, OPTN, MAP2K5, EXT1, SEMA3C, KLHL6, GMIP, FZD4, SPRED1, BAZ2B, FXYD6, EFEMP1, C1orf21, TMEM123, EVI2A, CNN3, SCAMP5, SLC37A3, TBPL1, CCDC92, SLC4A1AP, BRD2, NUFIP2, COTL1, HOXB1, DUSP22, PTPRA, RNF207, ARL6, AMER1, SLC35D1, PREX1, STK17A, ENTREP1, CDCA7, SOX5, VRK1, MCAT, JAM2, REXO1, STRADB, OSBP2

Column: supp_gkr868_nar-01809-d-2011-File010.xls-Set_C_rev1_wrnblm-Gene_Symbol
Caption: Supplementary Data
Genes (107): SOX5, NFKBIA, MCF2L2, THYN1, MAPDA, FOXK2, HPCAL1, ZNF609, ALDH7A1, GTF2H4, TMEM131, LSP1, LRRCC1, NOB1, OPTN, JPH1, HMCES, GRK3, GMIP, FXYD6, TCF3, TSC22D1, CCDC92, CCDC30, REXO1, TMEM59L, ICMT, BRPF1, MYO1E, PER3, MLIP, DUSP22, FGGY, SPO11, PLXNA2, C1orf21, VRK1, SEMA3C, AGPAT2, SETDB2, TMEM123, HCK, SMCO4, CD72, EFEMP1, TMEM119, NCF2, SCD5, MAP2K5, ASAP1, IFT54, BRD2, NT5C1B, AKT3, RAB40B, TNFSF11, APOO, EVI2A, ABTB3, MFSD6, NEK6, JAM2, PCYOX1L, STMN1, SPI1, STK10, WIPI2, ARL6, SLC35D1, CAMK2D, PTPRE, ICOSLG, DNM3, RNF19B, NOCT, SDHD, STK17A, GFPT1, EFCAB14, RPS25, UBTD1, AMER1, SLC35D4, CDCA7, TRNAU1AP, SIPA1L1, TIMP2, ATOSA, RNF207, YIPF6, AHCYL1, OSBPL10, ABHD12, FLI1, OSBP2, CAMK4, CAMTA1, TTLL1, MYH4, SPRED1, LAMA5, TRIP12, POGLUT2, PDXDC1, EXT1, RGS20, ERBIN
